Paper: PMC9570212
Source: Rummagene, which extracts columns of genes from supplementary tables. Genes are given as human symbols even where the study used another organism, and not in the table's order.

Column: ijms-23-11414.nxml--Gene
Caption: Clara, CA, USA. The primer sequences of the genes for analysis are listed in **Table 1**  The primer sequences of the genes for mRNA expression quantification by qPCRTLR1TLR2TLR3TLR4TLR5TLR6TLR7TLR8TLR9GAPDHCas9PDL1
Genes (11): TLR4, TLR3, TLR1, GAPDH, CD274, TLR9, TLR6, TLR8, TLR2, TLR5, TLR7
